Paper: PMC12148930 (part 2 of 4)
Source: Rummagene, which extracts columns of genes from supplementary tables. Genes are given as human symbols even where the study used another organism, and not in the table's order.

Column: 41593_2025_1943_MOESM2_ESM.xlsx-AS_Mbnl_cDKO_FCx-Gene_symbol; 41593_2025_1943_MOESM4_ESM.xlsx-Fig_2a-Gene_symbol; 41593_2025_1943_MOESM12_ESM.xlsx-ExtendedDataFig_2a-Gene_symbol
Genes (1294): AAK1, ABCC3, ABHD1, ABHD13, ABHD14A, ABI2, ABI3BP, ABLIM2, ABLIM3, ACAP2, ACAT2, ACCS, ACOX3, ACSL3, ACSL4, ACSS2, ACTL6B, ACTN1, ACTN2, ACTN4, ACTR5, ACVR2B, ADAM15, ADAM22, ADAM23, ADAM33, ADAMTS10, ADAMTSL5, ADARB1, ADCK5, ADCY3, ADD1, ADD3, ADGRB1, ADGRE5, ADGRG6, ADGRL2, AFDN, AFF2, AFG1L, AFMID, AGFG1, AGK, AGO4, AGRN, AKAP9, AKTIP, ALCAM, ALDH16A1, ALDH18A1, ALDH3A2, ALDOA, ALG6, ALS2CL, AMDHD2, ANAPC15, ANGEL2, ANK1, ANK2, ANK3, ANKIB1, ANKRD13C, ANKRD16, ANKRD29, ANKRD35, ANKS1B, ANKS3, ANKZF1, AOPEP, AP1G2, AP3S1, AP4E1, AP4M1, AP5Z1, APAF1, APBB2, APC, APLP2, APRT, ARB2A, AREL1, ARFGAP1, ARFGEF2, ARHGAP1, ARHGAP12, ARHGAP17, ARHGAP18, ARHGAP22, ARHGAP26, ARHGAP4, ARHGAP44, ARHGEF10, ARHGEF10L, ARHGEF11, ARHGEF12, ARHGEF7, ARMC9, ARMCX1, ARPP21, ARR3, ARVCF, ASAH2, ASB11, ASPG, ASPH, ASTE1, ASTN2, ATG16L2, ATG4A, ATG7, ATP11B, ATP11C, ATP13A2, ATP13A4, ATP5PF, ATP8A1, ATRIP, ATRX, ATXN2, AUTS2, B3GALNT2, BACH2, BAIAP2L2, BAZ1A, BAZ2B, BBOF1, BBS5, BBX, BCAS1, BCCIP, BCKDK, BCL9L, BCS1L, BDP1, BET1L, BICRA, BIN1, BIN3, BLOC1S6, BLVRA, BLZF1, BMP1, BMS1, BNIP1, BPTF, BRPF1, BRSK2, BTBD7, C2CD5, CAAP1, CAB39, CABIN1, CACNA1A, CACNA1B, CACNA1D, CACNA1G, CACNA1H, CADM1, CADPS2, CAMK2D, CAMK2G, CAMKK2, CAPN3, CAPN7, CAPRIN2, CAPZB, CARF, CARMIL1, CARMIL3, CARNS1, CARS2, CASK, CATSPERZ, CBX7, CBX8, CCDC120, CCDC122, CCDC134, CCDC136, CCDC14, CCDC148, CCDC186, CCDC30, CCDC33, CCDC39, CCDC85A, CCDC88C, CCNT1, CCNYL1, CCP110, CCS, CCSER2, CD47, CD74, CD84, CDADC1, CDC42BPA, CDK2, CDK5RAP2, CELF1, CELF4, CELSR3, CENPN, CENPS, CENPT, CENPU, CEP112, CEP164, CEP295, CEP78, CEP85L, CEPT1, CFAP20, CFAP54, CFLAR, CHD4, CHN1, CHRDL1, CHST3, CIB1, CIZ1, CLASP1, CLASP2, CLCN1, CLEC16A, CLIP1, CLK3, CLSTN1, CLTA, CNIH1, CNNM1, CNNM2, CNNM3, CNTRL, CNTROB, COBLL1, COG1, COL11A2, COQ4, COQ6, COQ8A, CORO6, COX19, CPEB1, CPEB4, CPLANE1, CPSF4, CRACR2B, CRAT, CREM, CRIM1, CRLF1, CRTC2, CRTC3, CSAD, CSNK1D, CSNK1G1, CSNK1G3, CTC1, CTNNA2, CTNND1, CTTN, CUL5, CUX1, CXADR, CYB561D1, CYFIP1, CYLD, CYP11A1, CYRIB, CYTH2, DAB1, DAB2, DAB2IP, DALRD3, DBN1, DCAF17, DCBLD1, DCBLD2, DCC, DCLK1, DCLK2, DCLRE1C, DCUN1D2, DDB2, DDHD1, DDX39A, DDX47, DDX50, DEDD, DENND6B, DEPDC5, DEXI, DGAT1, DGKH, DGKI, DGKQ, DHX30, DHX33, DIAPH2, DIS3, DISP1, DKKL1, DLG2, DLGAP1, DLGAP2, DLGAP4, DLK1, DMD, DMTF1, DNAAF19, DNAI4, DNAJC13, DNAJC24, DNAJC4, DNASE2, DNHD1, DNM1, DNM1L, DNM2, DOCK4, DOCK6, DOCK9, DPAGT1, DPH7, DRC1, DRC8, DST, DTNA, DTNB, DTNBP1, DTWD1, DTWD2, DTX2, DUS3L, DUSP12, DVL1, DYNC1I2, DYNC2H1, DYSF, DZIP1, EBF4, ECI2, EEF1AKMT2, EEF1D, EEFSEC, EHHADH, EHMT1, EIF2B2, EIF4E2, EIF4G3, EIF4H, ELAVL4, ELK4, ELMO2, ELOVL7, EMC8, EMCN, EME2, EML1, EML4, EML5, EMSY, ENAH, ENOX2, ENPP2, ENPP5, ENTR1, EP400, EPB41L2, EPB41L3, EPB41L4B, EPHA5, EPS15L1, EPS8L1, ERBIN, ERC1, ERC2, ERCC8, ERI2, ESYT2, ETFRF1, ETNK2, EVC, EXOC1, EXOSC5, EYA1, EZH2, FAIM, FAM133B, FAM149A, FAM161A, FAM184A, FAM204A, FAM228B, FAM241B, FAM53A, FANCE, FANCG, FANCI, FANK1, FAP, FARS2, FARSB, FBF1, FBLN2, FBXL2, FBXO34, FCGR2B, FCHO1, FERMT2, FGD2, FGD4, FGF5, FGFR2, FGGY, FHOD3, FLAD1, FLOT2, FMN1, FMNL2, FMNL3, FN1, FNBP1, FNBP1L, FRMD4A, FRYL, FSD1L, FST, FTSJ1, FXYD2, FYN, GABPB1, GABRG2, GALNT13, GAPVD1, GATB, GEMIN8, GFM2, GFUS, GGPS1, GGTA1, GIT2, GK, GLMN, GLRA3, GLT1D1, GMPPB, GNAZ, GNL3, GNMT, GOLGA2, GOLGB1, GORAB, GPC6, GPHN, GPM6B, GPR137, GPR19, GPR83, GPRASP1, GPSM2, GPT, GRIA2, GRIK2, GRIN1, GRIN2B, GRIN3A, GRIP1, GRIP2, GRIPAP1, GRK3, GRM5, GRM7, GSPT2, GSTT1, GTF2I, GTF2IRD2, GTF3C4, GTPBP6, GULP1, GXYLT1, GYG1, HARS2, HAX1, HCFC1, HCFC1R1, HDAC4, HDGFL3, HEATR5A, HECW1, HEMK1, HIPK1, HIPK2, HIVEP2, HJURP, HMGB3, HMGN3, HNRNPR, HOMER3, HP1BP3, HPS1, HPS3, HUWE1, HYCC2, IDH1, IFITM10, IFT81, IGFN1, IKZF1, IKZF4, IL12A, IL3RA, ILDR2, INF2, INPP5B, INPP5D, INPP5E, INSYN2A, IP6K2, IPO11, IQSEC2, IRAK1, IRF3, ITGA2B, ITGA6, ITGB3BP, ITGB4, ITPR2, JAG2, JAKMIP3, JMJD1C, JMJD4, JOSD2, KALRN, KANK1, KANSL1L, KANSL3, KASH5, KAT6B, KCNC3, KCND3, KCNIP1, KCNIP2, KCNMA1, KCNQ2, KCNT1, KCNT2, KCNU1, KCTD14, KDM1A, KDM4B, KDM4C, KIAA1217, KIDINS220, KIF13A, KIF1A, KIF1B, KIF21A, KIF21B, KIF3A, KIFAP3, KIFC3, KIZ, KLC1, KLF12, KMT2C, KMT5B, KMT5C, KRIT1, KTN1, LAMA2, LAS1L, LDB2, LEF1, LETM2, LGALS8, LHFPL3, LIG1, LIMCH1, LINGO1, LMO3, LMO7, LRCH1, LRP8, LRRC28, LRRC7, LRRC9, LRRCC1, LRRFIP1, LRRFIP2, LSG1, LSR, LSS, LTBP3, LYPD6B, LYRM7, LZTFL1, MACF1, MACROH2A1, MADD, MAFG, MAG, MAGI1, MAGI2, MAGT1, MAP2, MAP2K4, MAP3K19, MAP4, MAP4K4, MAP4K5, MAPDA, MAPK12, MAPK8IP3, MAPK9, MAPRE3, MAPT, MARCHF8, MARK2, MARK3, MBNL1, MBNL2, MBP, MBTD1, MCAM, MCCC1, MCCC2, MCM9, MDM2, MDN1, MEAF6, MECR, MED15, MED23, MEIS3, MEMO1, METAP1D, METTL1, METTL17, METTL25B, METTL5, METTL8, MFF, MFSD6, MGAT4A, MGAT5, MIA2, MIB2, MICU1, MIIP, MINAR2, MINDY3, MINK1, MKS1, MLLT1, MMACHC, MMP16, MORC3, MORN1, MOSPD1, MOV10, MPDZ, MPP3, MPPE1, MPRIP, MRI1, MRPL33, MRPL55, MRPS24, MSANTD1, MSI1, MSRA, MTA1, MTG2, MTHFD1L, MTMR1, MTMR3, MUS81, MVB12A, MYH10, MYO18A, MYO19, MYO5B, MYO6, MYO7A, MYO9A, MYO9B, MYRF, N4BP2, NADK2, NAE1, NAP1L4, NARS2, NASP, NAV2, NBEAL1, NCALD, NCAM1, NCKAP1, NCOR2, NDRG2, NDRG4, NDST2, NDST4, NDUFS1, NECAP2, NFASC, NFATC2, NFIB, NFRKB, NHSL1, NIBAN3, NIN, NKTR, NLGN3, NME5, NME6, NMT2, NOB1, NOL11, NOL4, NPAS3, NPAS4, NPHP1, NPRL3, NPTN, NR1H2, NR2F6, NRBP1, NRCAM, NRDE2, NRXN1, NRXN3, NSD2, NSD3, NSUN3, NTAQ1, NTM, NTNG1, NUAK1, NUDT13, NUMA1, NUMB, NUP42, NUP98, OBSL1, OCIAD1, ODF2, OGDH, OGFOD2, OGG1, OGT, OPRL1, OPTN, ORC6, OSBPL1A, OSBPL3, OSGEPL1, OTUD7A, OXR1, P2RX6, P2RY12, P3H3, PACC1, PACSIN2, PAK3, PALM, PAX6, PAXX, PBX4, PCED1A, PCGF2, PCNT, PCNX1, PCSK1, PCYT2, PDE10A, PDE4C, PDE4DIP, PDE7A, PDE9A, PDGFD, PDLIM7, PDP1, PECAM1, PECR, PEX11B, PEX14, PEX26, PEX5L, PFKP, PGAP2, PGAP6, PGGT1B, PGR, PHACTR2, PHC2, PHC3, PHF12, PHF20, PHF3, PHKG2, PHLDB1, PHTF1, PICALM, PIGA, PIGP, PIGV, PIK3R6, PIP5K1C, PIR, PITPNM3, PITRM1, PKD1, PKM, PKP4, PLA2G6, PLAGL1, PLCD4, PLCH2, PLD1, PLEC, PLEKHA4, PLEKHA6, PLEKHA7, PLEKHM2, PLEKHN1, PLIN4, PLK5, PLPP1, PLPP2, PLPPR5, PLS1, PMS2, PNKD, PNKP, PNPLA7, POC1A, PODN, POFUT2, POGK, POLI, POLK, POLR2H, POLRMT, POMGNT2, PORCN, POU2F2, PPA2, PPCDC, PPFIA1, PPFIA2, PPFIA4, PPFIBP1, PPHLN1, PPIG, PPIL2, PPIP5K1, PPIP5K2, PPOX, PPP1R12A, PPP3CA, PPP4R3A, PPP6R2, PPRC1, PPT1, PRDM16, PRICKLE1, PRKX, PROM1, PRPF18, PRPF39, PRR14L, PRRG2, PRSS36, PRXL2A, PSD, PSMD5, PSTPIP2, PTCHD1, PTER, PTGES3L, PTK2, PTPN5, PTPRD, PTPRK, PTPRO, PTPRS, PTPRT, PTPRZ1, PUM2, PUS7, PUSL1, R3HDM1, R3HDM2, RAB11FIP5, RAB26, RAB32, RAB3GAP1, RAB3IP, RAB40C, RAB7B, RABEP2, RAD52, RADIL, RALGPS1, RANBP3, RAP1GAP, RAPGEF3, RAPGEF4, RAPH1, RASA2, RASA4, RASGRP3, RBBP5, RBCK1, RBFOX1, RBM10, RBM11, RBMS3, RCC1L, REEP4, RELT, REPS1, RERE, RFTN2, RGP1, RGS1, RHEBL1, RHPN1, RIF1, RIMKLA, RIMS1, RIMS2, RNASEH2A, RNF111, RNF112, RNF122, RNF130, RNF141, RNF157, RNF170, RNF214, RNF25, RNF31, RNGTT, ROBO2, ROBO3, RPAP1, RPP21, RPRD1B, RPS6KA5, RPS6KB1, RPUSD1, RPUSD3, RRP1B, RSPH10B, RSRC1, RSRP1, RTEL1, RTN3, RUNX1T1, RUNX2, RYR2, RYR3, SAMD8, SAR1A, SART3, SATB1, SAXO6, SBF2, SBNO2, SCAF11, SCAI, SCLT1, SCN1B, SCN2A, SCN3A, SCRIB, SCRN2, SCUBE1, SDK2, SEC24C, SEMA3F, SEMA4A, SEMA4C, SEMA5A, SEMA6C, SENP7, SEPTIN11, SERGEF, SETD2, SETD3, SFXN4, SGCE, SGIP1, SH2D5, SH3KBP1, SHANK2, SHANK3, SHOC2, SHROOM1, SIDT2, SIPA1L2, SLAIN2, SLC10A3, SLC14A1, SLC16A7, SLC22A15, SLC22A23, SLC25A25, SLC25A26, SLC25A35, SLC25A40, SLC26A8, SLC2A8, SLC35H1, SLC37A3, SLC38A10, SLC38A6, SLC39A11, SLC44A2, SLC46A3, SLC4A10, SLC4A1AP, SLC4A4, SLC66A3, SLC68A1, SLC8A1, SLC8A3, SLC9A5, SLIT2, SLITRK4, SLTM, SLX4IP, SMAP1, SMARCAD1, SMARCD2, SMARCE1, SMG7, SMG9, SMIM1, SMIM8, SMOC1, SMPD4, SMURF1, SNAP25, SNAP91, SNAPC1, SNPH, SNX29, SNX8, SNX9, SOCS6, SOCS7, SON, SORBS1, SORBS2, SOX17, SP100, SPA17, SPACA6, SPAG5, SPAG9, SPATA2, SPG7, SPHKAP, SPINT2, SPIRE1, SPTAN1, SRC, SRCIN1, SRGAP3, SRL, SRRM4, SRSF4, SRSF7, SRSF9, SS18, SSH1, ST3GAL1, ST3GAL3, ST3GAL6, STAB1, STARD13, STAT2, STIM1, STK36, STK39, STOX1, STRN3, STXBP2, SUGP2, SUN1, SUPV3L1, SURF2, SVIL, SYNE2, SYNJ1, SYNJ2, SYNRG, SYT1, SYT6, SYTL2, SZRD1, TACC1, TACC2, TADA3, TAF1D, TAF6, TAF6L, TAF8, TAGLN, TANC2, TAOK3, TARBP2, TARS2, TASP1, TATDN1, TATDN3, TBATA, TBC1D22B, TBC1D23, TBC1D24, TBC1D31, TBCE, TBP, TCEAL3, TCF3, TCOF1, TDRP, TEAD1, TEAD3, TENM3, TENM4, TEPSIN, TEX30, TEX9, TFB2M, THAP6, THBS3, THOC2, THOC7, THUMPD2, TIA1, TIAL1, TJAP1, TLE2, TLE3, TM7SF2, TMCO6, TMED8, TMEM108, TMEM131L, TMEM134, TMEM176B, TMEM179B, TMEM214, TMEM243, TMEM25, TMEM40, TMEM44, TMEM63B, TMEM8B, TMLHE, TMOD2, TMPO, TMTC4, TNFAIP6, TNNT1, TNPO3, TOE1, TOGARAM1, TOM1, TOM1L2, TOP2A, TOP3B, TOR1AIP2, TOR1B, TPD52, TPM3, TPRKB, TRA2A, TRAF7, TRAM1, TRAPPC14, TRERF1, TRIM26, TRIM27, TRIM45, TRIM47, TRIM9, TRIP4, TRIT1, TRMT10A, TRMT10B, TRMT11, TRMT5, TRMT6, TRMT61A, TRMT9B, TRNAU1AP, TRNT1, TRPM2, TRPM3, TRPM4, TRPS1, TRPT1, TSC22D2, TSEN2, TSEN54, TSLIG3A, TSPAN33, TSPOAP1, TTC14, TTC17, TTC3, TTC7B, TTLL3, TTLL5, TTYH1, TUBGCP3, TUT4, TUT7, TXNDC11, TXNDC9, TYK2, TYW1, U2AF1L4, UBAP1, UBAP2L, UBN1, UBOX5, UBR4, UBXN11, UBXN6, UFD1, UGGT2, UHRF2, UNC13A, UNC5D, UNC79, USF3, USHBP1, USP19, USP40, USP54, UTP25, VCPKMT, VDAC3, VKORC1L1, VPS11, VPS8, VTI1A, VWA5B2, WAPL, WASF3, WDPCP, WDR17, WDR31, WDR90, WIPF2, WIZ, WNK1, WNK2, WSB1, WWP1, XPO4, XYLB, YEATS2, ZBTB18, ZBTB21, ZBTB24, ZBTB49, ZC3H14, ZC3H8, ZCCHC2, ZCCHC7, ZDHHC6, ZFAND4, ZFAT, ZFHX2, ZFP2, ZFP62, ZFR2, ZFYVE9, ZKSCAN8, ZMYND11, ZMYND8, ZNF496, ZRANB2, ZSCAN25, ZUP1

Column: 41593_2025_1943_MOESM2_ESM.xlsx-AS_Mbnl2_KO_Hipp-Gene_symbol; 41593_2025_1943_MOESM6_ESM.xlsx-Fig_4c-Gene_symbol; 41593_2025_1943_MOESM14_ESM.xlsx-ExtendedDataFig_4e-Gene_symbol
Genes (682): AAK1, AASDH, ABCC10, ABCC8, ABCD4, ABI1, ABLIM2, ACAD10, ACSF3, ACTL6B, ACTN1, ACTR5, ADAM12, ADAM22, ADAMTS10, ADCK5, ADGRA2, ADGRE5, ADGRL2, ADGRL3, AFF2, AGTPBP1, AKAP9, ALDOA, ALOXE3, ANK1, ANK2, ANK3, ANKRD13D, ANKRD16, ANKS1A, ANKZF1, AP3M1, AP4M1, APBA1, APBA3, APBB2, ARFIP2, ARHGAP12, ARHGAP21, ARHGAP4, ARHGAP44, ARHGEF1, ARHGEF11, ARHGEF19, ARPP21, ARVCF, ASB3, ASPSCR1, ASTN2, ATG10, ATG13, ATG16L1, ATP13A2, ATP8A1, ATR, ATRX, ATXN2, AUP1, BAK1, BBX, BCAS1, BCL2L12, BCL9L, BDNF, BICC1, BICD1, BIN1, BIN3, BNIP2, BPHL, BPTF, BRDT, BRSK2, BSDC1, BTBD10, C2CD2L, C2CD5, CACNA1A, CACNA1C, CACNA1D, CACNA1E, CACNA1G, CADPS, CADPS2, CAMKK2, CAMSAP1, CAMSAP3, CAMTA1, CAPN3, CCDC120, CCDC187, CCDC88C, CCHCR1, CCNE1, CCNL1, CDC42BPA, CDC42SE2, CELF2, CELSR3, CEP128, CEP250, CERT1, CHADL, CHKA, CHKB, CHST10, CIBAR1, CIZ1, CLASP1, CLASP2, CLASRP, CLCN2, CLK3, CNIH1, CNMD, CNOT4, COG1, COL11A2, COL12A1, COL16A1, COL25A1, COL4A1, COPE, COQ8A, CORO6, CPSF4, CRAT, CREM, CROCC, CSF3R, CSPP1, CSTF2, CTNND1, CTTN, CTU2, CUTA, CXADR, CYRIB, D2HGDH, DCLK1, DCLK2, DCUN1D2, DDB2, DEAF1, DFFB, DGKH, DGKI, DGUOK, DHX33, DIP2B, DIXDC1, DLG2, DLG5, DLGAP1, DLGAP4, DMTN, DNAH2, DNM1, DOCK10, DOCK11, DOCK4, DOCK7, DPF2, DPH6, DST, DTNB, DTX2, DYNC1I1, EBF3, EEF1D, EFR3A, EIF4A2, EIF4G3, EMID1, EML1, EML4, EMSY, ENAH, ENGASE, ENTPD2, ENTR1, EP400, EPB41L2, EPB41L3, EPHB2, ERBIN, ERC2, ERLIN2, ETV1, EXOC1, EZH2, FAIM2, FAM110B, FAM135A, FAM161A, FAM171A1, FAM184A, FAM227A, FAM234A, FAM241A, FANCD2, FANCE, FAT1, FBXL12, FBXO34, FBXW4, FCGRT, FHIP1B, FHL1, FIS1, FKRP, FLAD1, FLCN, FMNL1, FMNL2, FNBP1, FOXP1, FRY, FUOM, GABPB2, GABRG2, GANC, GAS2, GBA1, GDF9, GEMIN8, GFUS, GKAP1, GLI2, GLT8D1, GNG8, GNPNAT1, GOLGA2, GPR108, GPR137, GPS1, GRAMD1A, GRIN1, GTF2I, GTPBP3, GUF1, HAPLN2, HAUS8, HCFC1R1, HELQ, HEMK2, HEXD, HINT2, HIVEP2, HIVEP3, HJURP, HMGCS1, HNRNPF, HNRNPK, HOOK3, HTRA2, HUWE1, IDH1, IDH3G, IFITM10, IFT88, IGF2BP3, IKBKG, IL15RA, ILF3, INPP5D, INTS13, IQCE, IQGAP1, IRAK1, IST1, ITCH, IVD, JAG2, JAKMIP2, JMJD1C, JMJD6, KALRN, KANSL1L, KCNIP2, KCNMA1, KCNN1, KCNQ2, KCTD20, KCTD9, KDM3A, KDM4B, KDM6A, KHDC4, KIDINS220, KIF1A, KIF1B, KIF21A, KIF3A, KIFC3, KIN, KLC1, KLHL15, KMT2B, KRIT1, LEF1, LHFPL3, LIG3, LIMCH1, LIMK2, LIN37, LMBR1L, LMO7, LPCAT3, LRCH1, LRRC49, LRRC56, LRRFIP1, MACF1, MACROH2A1, MAG, MAGI2, MALSU1, MAN2C1, MAP1LC3B, MAP3K7, MAP4K3, MAPDA, MAPK8IP3, MAPRE3, MARCHF11, MARK2, MARK3, MATK, MAU2, MBNL2, MCAM, MCF2L, MEAF6, MED12L, METTL25B, METTL27, MGAT1, MIER1, MINAR2, MINDY3, MLLT6, MON2, MRAP2, MROH1, MRPL4, MRPS35, MSANTD2, MTCL1, MTDH, MTF2, MYO5A, MYO5B, MYO6, MYO9A, MYO9B, MYRF, MYT1L, N4BP3, NAV1, NCALD, NCAM1, NCAPH2, NCF1, NCKAP1, NCKAP5, NCOR2, NDRG4, NDUFAF2, NDUFAF6, NECAP2, NEK1, NELL1, NEU1, NFAT5, NFATC4, NFIB, NFIC, NFYA, NIBAN3, NIPAL2, NMD3, NNT, NOS1AP, NPHS1, NPRL3, NPTN, NR1H2, NR4A2, NRAS, NRG1, NRXN1, NT5C3B, NTNG1, NUMB, NUP214, NUP54, ODF2, ODF2L, OSBPL6, OTUD5, P3H3, PABPC4, PAG1, PAIP1, PAIP2, PAK1, PALM, PARD3, PAXX, PBRM1, PBX4, PCDH17, PCGF1, PCGF2, PCK2, PCNT, PDLIM7, PDP1, PDZD4, PECAM1, PEMT, PGAM5, PGAP2, PHF14, PHF20, PHF20L1, PHF21A, PHF3, PHF8, PHKG2, PICALM, PIK3CD, PKNOX2, PLA2G4E, PLA2G6, PLAGL1, PLCB3, PLCH2, PLD3, PLEC, PLEKHA5, PLEKHA7, PLEKHH3, POC1A, POGLUT2, POGZ, POLA2, POLG, POLR2E, POU2F2, PPIP5K1, PPP1R12A, PPP1R26, PPP3CB, PRDM16, PRDM4, PRKX, PROCA1, PRPF39, PRPF40A, PRRC2B, PTGR2, PTPN13, PTPRD, PTS, PUM2, QTRT2, R3HDM1, R3HDM2, RACGAP1, RAD52, RADIL, RAF1, RAI1, RALY, RALYL, RANBP3, RAPGEF1, RBFOX2, RBM25, RBM4B, RBMS1, RCCD1, REPS1, REPS2, RERE, RFC1, RHBDL1, RIF1, RIMS1, RIMS2, RIOK3, RMND1, RNF10, RNF14, RNF44, RNFT2, RNPEPL1, RNPS1, ROBO1, ROBO2, RPAP1, RPE, RPP21, RPS24, RPS6KA3, RPUSD3, RSRP1, RUSC1, SAFB2, SBNO1, SCN1A, SCN2A, SCN3A, SCNM1, SCRIB, SCYL2, SDR39U1, SEC11C, SEC61A2, SELENOI, SEMA6C, SENP6, SETDB1, SFXN4, SGIP1, SGSM2, SH3PXD2A, SHANK3, SHF, SHROOM1, SHROOM2, SIDT2, SIPA1L2, SIRT3, SLC24A2, SLC25A3, SLC33A1, SLC35D4, SLC35F5, SLC35F6, SLC37A4, SLC38A6, SLC39A11, SLC66A2, SLC66A3, SLC7A4, SLC9A5, SLC9A7, SLMAP, SMC5, SMOX, SNAPC3, SNX16, SNX32, SORBS1, SOX5, SP3, SPACA6, SPATA13, SPEN, SPPL2A, SPTAN1, SRCIN1, SRFBP1, SRGAP1, SRGAP2, SRRM1, SRSF9, SSBP3, SSBP4, SSR4, ST6GALNAC6, STAB1, STARD13, STAT5B, STIM1, STX3, SUGP2, SURF1, SYNJ1, SYNJ2, SYT1, SYTL2, TACC1, TACC2, TAP2, TARBP2, TARDBP, TATDN3, TBC1D24, TCF12, TCF20, TCF7L2, TDP2, TEAD1, TECR, TENT2, TFDP2, TGFBR3L, THOC2, TJP1, TLE2, TMC4, TMEM131L, TMEM161B, TMEM39A, TMEM87B, TMOD2, TMUB2, TNC, TNIP1, TNNT2, TOM1L2, TPM1, TPM3, TPP1, TRAFD1, TRAPPC13, TRAPPC6A, TRAPPC9, TRERF1, TRIM39, TRIO, TRIP4, TRMT13, TRPM3, TRPM4, TRPM7, TRRAP, TSC22D2, TTC3, TTC7B, TUT7, TVP23A, TXLNG, TYMS, UAP1, UBAP2, UBAP2L, UBE2Q2, UBE2V1, UBE3C, UBL3, UBL7, UBP1, UBR5, UGGT1, UPF2, UPP2, USP16, USPL1, UTP25, UXS1, VDAC3, VILL, VPS11, VWA5B2, WAC, WDR25, WDR59, WDR73, WDTC1, WIPF3, WIZ, XPC, YARS2, YKT6, ZBTB20, ZBTB49, ZDHHC20, ZFAND1, ZFPM2, ZGPAT, ZHX1, ZMIZ1, ZMYM4, ZMYND8, ZNF219, ZYX

Column: 41593_2025_1943_MOESM2_ESM.xlsx-AS_eMbnl1_KO-Gene_symbol; 41593_2025_1943_MOESM13_ESM.xlsx-ExtendedDataFig_3e-Gene_symbol
Genes (839): AAK1, AAMDC, ABCA2, ABCC1, ABCC8, ABI2, ABLIM1, ACBD5, ACCS, ACSF3, ADAM15, ADAM22, ADAM23, ADAMTS6, ADAMTS7, ADAP1, ADAT1, AFAP1L2, AFDN, AFF3, AGBL3, AGO1, AGO4, AGTPBP1, AKAP8L, AKAP9, AKT1S1, ANAPC10, ANAPC15, ANGEL1, ANGPTL2, ANK1, ANK2, ANKLE2, ANKRD12, ANKRD24, ANKRD50, ANKZF1, AOPEP, AP1B1, AP2B1, AP5Z1, APBB1, APP, APPL2, ARHGAP17, ARHGEF1, ARHGEF11, ARID1A, ARL4A, ARMCX1, ARMCX3, ARNT, ARRDC1, ASPH, ASPHD2, ATG2B, ATP13A4, ATP4A, ATP6V0A1, ATP8B2, ATPAF1, ATXN1, ATXN7, B3GALNT2, BACH1, BAG6, BAP1, BAZ1A, BAZ2B, BBX, BICRA, BIN1, BIRC2, BIRC6, BNIP2, BPNT1, BRCA1, BRCA2, BRSK2, BTBD6, BTBD8, CABLES1, CACNA1B, CACNA1C, CACNA1E, CALML4, CAMKV, CAMTA1, CANT1, CAPZB, CARMIL3, CATSPER2, CBARP, CBFA2T2, CBFA2T3, CC2D1B, CCDC120, CCDC138, CCDC149, CCDC163, CCDC180, CCDC186, CCDC74A, CCNI, CD72, CDH11, CDK8, CDKL3, CEACAM1, CELF1, CENPA, CENPL, CENPO, CEP126, CEP164, CEP20, CEP57L1, CERK, CFAP157, CFAP47, CFAP74, CHCHD3, CHFR, CHKA, CHN2, CLASP2, CLASRP, CLCN1, CLCN2, CLCN3, CLEC5A, CLIP1, CLK1, CLXN, CNBD2, CNKSR2, CNOT10, COL12A1, COMMD3, COPZ2, CORO2A, COX19, CREBZF, CREM, CRLF2, CROCC, CRTC2, CSAD, CSNK1E, CTNND2, CTNS, CUL9, CUX2, CXCL14, CYFIP1, CYRIB, DAB2, DAPK3, DARS2, DCAF10, DCAF8, DCST1, DCTN1, DDHD2, DDX51, DDX55, DDX60, DENND4A, DENND6B, DESI2, DEUP1, DFFB, DGCR8, DGKI, DGKQ, DGLUCY, DHX33, DICER1, DLG1, DLG3, DLGAP2, DLGAP3, DLGAP5, DNAI4, DNAJB13, DNAJC11, DNAJC25, DNAL1, DNM1, DNM3, DOK2, DPH7, DPP7, DST, DTNA, DTX2, DUSP22, DYNC1I2, DYNC2H1, E4F1, EARS2, EBF1, EDEM3, EFCAB5, EFCAB7, EFNB2, EFS, EGFL7, EHBP1, EHD4, EIF2AK1, EIF2AK4, EIF4G1, EIF4G3, ELMO2, EML4, EML5, ENGASE, ENOX2, ENPP5, ENTR1, EPB41, EPB41L1, EPB41L2, EPB41L4A, ERCC1, ERCC6, ERGIC3, ETFBKMT, ETV1, EYA3, FAIM, FAM204A, FAM227A, FAM228B, FAM47E, FANK1, FARS2, FBXW11, FDXACB1, FGF11, FGFR3, FHIT, FHOD3, FIGNL1, FKBP11, FMNL3, FN1, FNBP1L, FOXN2, FXR1, GABPB1, GABPB2, GABRA5, GABRD, GALNT18, GAPVD1, GBA2, GBP5, GGTA1, GIN1, GIT2, GK, GLI2, GLS2, GLT8D1, GNAS, GNB1L, GNB2, GOLGA1, GOLGA3, GPR19, GRIK5, GRIN1, GRIN2B, GRIP1, GRIP2, GSTZ1, GTPBP10, GTPBP3, GYG1, HDAC4, HDAC5, HDAC7, HELQ, HEMK1, HIGD1A, HIPK1, HIRA, HIVEP3, HJURP, HMGN2, HOMER2, HPS4, HUWE1, ICA1, IFFO1, IFT46, IGF1, IGSF1, IGSF9B, INPP4A, INPP5J, INSYN2A, INTU, IQCE, IRAK1, ITGA2B, ITGA6, ITGB3BP, IVD, JADE3, JMJD6, KALRN, KANK3, KANSL2, KCTD20, KDM6A, KHK, KIDINS220, KIF13A, KIF13B, KIF1B, KLC1, KLF8, KMT5A, KMT5B, KRTCAP3, LAIR1, LARGE1, LARGE2, LATS2, LCOR, LCORL, LEF1, LEKR1, LIMCH1, LMCD1, LPCAT2, LPCAT4, LPGAT1, LRIG2, LRP8, LRRC1, LRRC28, LRRC36, LRRC7, LRRC75A, LRRCC1, LRRFIP1, LRRFIP2, LRRIQ1, LTBP1, LUC7L2, LYAR, LYSMD4, MACF1, MADD, MAGI3, MAP4K1, MAP4K4, MAP7D2, MAPK8IP3, MARCHF8, MARK2, MARK3, MATK, MAU2, MAVS, MBNL1, MBNL2, MBOAT2, MBP, MCMDC2, ME3, MED12L, MED15, MEF2A, METAP2, MGAT4A, MGAT4C, MGAT5, MICAL2, MICAL3, MIEF1, MINK1, MLLT10, MMAB, MORN1, MPHOSPH8, MPP3, MPP7, MRO, MRPS5, MRS2, MSANTD2, MSANTD3, MSH5, MSI1, MSI2, MSRA, MTG2, MTHFD2L, MTHFS, MYL11, MYL4, MYL6, MYO1H, MYO5A, MYT1L, NAA16, NAA40, NAB1, NAE1, NALCN, NARS2, NAT10, NBEAL1, NCALD, NCAM1, NCAPD3, NCAPG, NCKAP5, NDOR1, NEIL1, NEU4, NEXMIF, NF1, NFASC, NFATC4, NFIB, NFKB1, NFKBIZ, NKTR, NLGN3, NOP58, NPAS3, NR1H2, NR2C2, NR2F6, NRCAM, NRSN1, NRXN1, NSD1, NSD2, NTM, NUDT1, NUDT6, NUP188, NUP214, NWD2, ODF2, OGA, OGFOD1, OGFOD2, OGG1, OPRL1, OS9, OSBPL9, OSGEP, OTULINL, OXR1, P2RX2, PACS2, PAN3, PANX1, PAQR7, PARD3, PARN, PARP3, PARP6, PATE2, PATZ1, PAXIP1, PBRM1, PCDH15, PCED1B, PCM1, PCMTD1, PDE4A, PDLIM5, PDS5A, PDSS2, PECAM1, PELI2, PEX11G, PFKFB3, PFKP, PGAP6, PGGHG, PGS1, PHF21A, PHF24, PHLDB1, PHLDB2, PHLPP2, PHTF2, PI4K2A, PI4KB, PICALM, PIP5K1C, PKD1, PKM, PKP4, PLAGL1, PLD5, PLEKHN1, PLPP4, PLS3, PLXDC2, PLXND1, PNKP, POFUT3, POLB, POLD3, POLE, POLG, POMGNT2, PPA2, PPCDC, PPFIA1, PPFIA3, PPIP5K2, PPP1R12B, PPP1R35, PPP1R9A, PPP6R2, PPP6R3, PRDM16, PRELID3A, PRIMPOL, PRPF40B, PRPH, PRRT1, PSMA3, PSME3IP1, PTAR1, PTCH1, PTGES3L, PTK2, PTPRK, PTPRS, PUM1, PUM2, PXDN, PXK, QTRT2, R3HDM2, RAB11FIP5, RABEP1, RAD52, RAI14, RALGAPB, RALYL, RAPGEF3, RASA2, RASGEF1C, RASGRF1, RASIP1, RBFOX1, RBM10, RBM47, RBM8A, RCCD1, RCOR3, RELT, RERE, RESF1, RESP18, RFX1, RFX2, RFX5, RHOT2, RHPN1, RHPN2, RIC3, RIMS1, RIT1, RNF112, RNF130, RNF144A, RNF216, RNF38, RNLS, RNPC3, RNPEPL1, RPH3A, RPRD2, RPS6KB1, RREB1, RRP36, RUSC1, RXFP1, SAPCD2, SASH1, SATB1, SAXO6, SCAF1, SCAF4, SCG3, SCN2A, SCN3A, SCRIB, SCRN2, SCUBE1, SCYL3, SECISBP2, SEMA3F, SEMA4C, SEMA6D, SENP8, SEZ6L, SF1, SGCE, SGSM3, SH2B3, SH3GLB1, SH3GLB2, SHANK1, SHANK2, SIL1, SIMC1, SLAMF7, SLC16A7, SLC1A2, SLC22A5, SLC25A14, SLC25A26, SLC25A30, SLC25A32, SLC25A37, SLC26A8, SLC29A1, SLC2A4, SLC2A8, SLC35B3, SLC35D1, SLC35D2, SLC35D4, SLC37A3, SLC38A10, SLC38A6, SLC4A3, SLC4A4, SLC4A7, SLC67A1, SLC7A10, SLC7A2, SLF1, SLMAP, SLX4IP, SMC4, SMIM1, SNAP25, SNED1, SNPH, SNRNP48, SOBP, SORBS1, SP3, SPAG9, SPATA1, SPATA17, SPEF1, SPEG, SPICE1, SPIRE1, SPOCK1, SRRD, SRSF4, SRSF6, SSH3, ST3GAL6, ST6GALNAC6, STAC, STARD13, STK11IP, STK38, STRIP2, STUB1, STX18, STXBP2, STYXL1, SULT2B1, SUN2, SUPV3L1, SUV39H2, SYCP3, SYNE1, SYNE4, SYNGAP1, SYNJ1, SYNRG, SYT1, SYVN1, TAC1, TAF1D, TANC1, TANC2, TAOK3, TAPT1, TARS2, TBATA, TBC1D22B, TBC1D9B, TBK1, TBL1XR1, TBXAS1, TCEAL3, TCF3, TCN1, TECPR1, TEDC2, TENM2, TENM3, TENM4, TENT2, TEX2, TEX26, TEX29, THAP6, THOC7, TICRR, TIRAP, TK1, TLE2, TLE3, TMBIM4, TMEM147, TMEM167A, TMEM191C, TMEM192, TMEM214, TMEM234, TMEM70, TMPO, TNFSF13, TNK2, TNNT1, TNRC6C, TPCN2, TPM1, TPM3, TRA2A, TREM2, TRERF1, TRIM46, TRIM47, TRIOBP, TRIT1, TRMT11, TRO, TRPC1, TRPC7, TRPM3, TRPM7, TRPS1, TSHZ2, TSNAXIP1, TSPOAP1, TSPYL2, TTC14, TTC3, TTC39C, TUBD1, TUT1, TUT7, U2AF1L4, UBA5, UBAC1, UBE2J2, UBE3C, UFC1, UFL1, UGDH, UGGT2, ULK4, UNC13A, UNC13B, UNC5D, UNC80, UPF3B, USF1, USP12, USP32, USP35, UTY, VANGL2, VARS1, VARS2, VCAN, VKORC1L1, VMAC, VPS13A, VSTM2B, WDR17, WDR20, WDR45, WDR59, WDR86, WHAMM, WHRN, WNK1, WNK2, XPA, YARS2, YES1, YPEL1, YPEL3, YTHDF3, ZBTB20, ZBTB21, ZBTB49, ZC3H11A, ZC3H12B, ZC3H4, ZCCHC17, ZCCHC2, ZDHHC20, ZDHHC23, ZDHHC3, ZEB1, ZER1, ZFAND1, ZFAND4, ZFAT, ZFP2, ZFP62, ZFR2, ZFYVE9, ZKSCAN8, ZMYM4, ZMYND15, ZMYND8, ZNF394, ZNF496, ZRANB3, ZZZ3

Column: 41593_2025_1943_MOESM2_ESM.xlsx-AS_eMbnl2_KO-Gene_symbol; 41593_2025_1943_MOESM13_ESM.xlsx-ExtendedDataFig_3e-Gene_symbol_1
Genes (680): AAMDC, ABCC8, ABHD14A, ACBD4, ACD, ACIN1, ACTL6B, ADAMTSL1, ADGRL3, AFAP1, AFAP1L2, AFG1L, AGER, AK6, AKAP8, AKT2, ALDH16A1, ALDOA, ALKBH3, ALS2CL, AMN1, ANK2, AP2B1, AP3S1, AP4E1, APAF1, APBB2, APC, APIP, APRT, APTX, ARAF, ARB2A, ARFRP1, ARHGAP12, ARHGAP4, ARHGDIG, ARHGEF1, ARHGEF12, ARHGEF40, ARHGEF7, ARL4A, ARL6IP1, ARMCX1, ASCC2, ATG10, ATG4B, ATP5MC1, ATP5PD, ATP6V0E1, AUTS2, BAAT, BBOF1, BLOC1S1, BLOC1S5, BMP1, BRCA1, BRD8, BRF1, BROX, BTRC, BZW2, CACNA1E, CADPS2, CALR, CAMK2B, CAMTA1, CAPN3, CARNMT1, CASC3, CASP1, CATSPERD, CBFA2T2, CBX3, CBX5, CCDC148, CCDC25, CCDC30, CCNT2, CCP110, CCT3, CD74, CDC42SE2, CDH13, CDK11B, CDK18, CDK8, CDKL3, CDT1, CEACAM1, CEP128, CEP164, CEP20, CEP41, CEP70, CFAP53, CHAF1B, CHCHD2, CHCHD5, CHD6, CHFR, CHMP3, CHN1, CIPC, CIT, CKLF, CLCF1, CLCN2, CMC1, CNBP, CNTN2, COBLL1, COPA, COPE, COPS8, COX5A, COX6C, COX7A2, COXFA4, CSNK1E, CTC1, CTNS, CTTN, CUL9, CUTA, CXADR, CYP20A1, CYRIA, CZIB, DAB2, DAGLB, DAP3, DAZAP2, DBI, DCP1B, DDX1, DDX49, DDX51, DEF8, DENND4B, DGUOK, DHX30, DMAC2L, DNAH11, DNAI7, DNAJB5, DNAJC4, DPH7, DPY30, DPYSL3, DRAM2, DTD1, DYNLRB1, EBF1, ECSIT, EDEM3, EEF1AKMT1, EEF1AKMT2, EFCAB5, EFCAB7, EFR3A, EIF2B4, EIF4A2, EIF5A, ELF2, ELL, ELMO2, ELOB, EMSY, ENGASE, ENOX1, ENOX2, ENTREP2, EPHA5, EPN2, ERG28, ERGIC3, ERH, ERI2, ERMARD, ESYT1, ETFRF1, EVA1C, EXOSC2, EXTL3, EYA3, FAM110B, FAM204A, FAM227A, FAM228B, FAM32A, FANCE, FANCL, FBXL19, FBXO34, FCER1G, FGFR3, FHIP1B, FKBP1A, FKTN, FN1, FNBP1, FOXP1, FOXP2, FTL, FXR1, G3BP1, GABPB1, GABPB2, GABRD, GATAD2B, GATB, GBP5, GGA2, GGTA1, GIGYF2, GIT2, GMEB1, GMPPA, GNAS, GNB4, GNL3, GNMT, GOLT1B, GOSR2, GPATCH4, GPRIN1, GRIP1, GSTZ1, GTF2F1, GTPBP4, H3-3B, HAUS2, HELZ, HEXD, HFM1, HJURP, HMGB1, HMGN1, HMGN2, HMOX2, HNRNPC, HNRNPF, HNRNPR, HOOK2, HPF1, HSDL2, HTR2C, IFT43, IGSF9B, IKZF4, IL3RA, IMMT, INPP5D, INTS6L, ISCA2, IST1, ITCH, ITGA2B, ITGB3BP, ITPA, KANSL2, KAT14, KCNU1, KDM6A, KGD4, KHK, KIF24, KIN, KRI1, KRTCAP3, LAMTOR5, LARGE1, LARS1, LDLR, LEF1, LEKR1, LIMCH1, LIMK2, LMCD1, LMF1, LRRC43, LRRFIP1, LRRFIP2, LTBP1, LYPLA1, LYRM7, LZTFL1, MACROH2A1, MAF, MAMSTR, MAP4K4, MAP7, MAPT, MARK1, MAVS, MBNL2, MBOAT2, MBP, MCRS1, MDGA2, MDH1, MDP1, MED20, MED8, METTL16, METTL25B, MFSD2B, MICAL3, MICOS10, MIS12, MLC1, MMAA, MOB4, MORF4L1, MORF4L2, MORN1, MPDU1, MPPED2, MR1, MRNIP, MRPL10, MRPL23, MRPL30, MRPL33, MRPL40, MRPL55, MRPS10, MRPS17, MRPS18C, MRPS5, MSANTD2, MSI1, MTA2, MTG2, MXD3, MYCBP2, MYL11, MYO10, MYO19, NAA16, NAE1, NAGK, NAP1L4, NCAPG, NCKAP5, NCOR2, NDOR1, NDRG3, NDUFA12, NDUFA5, NDUFA7, NDUFAB1, NDUFB5, NDUFS4, NELFCD, NEMF, NEURL4, NF1, NFU1, NIPA2, NIT1, NKAIN4, NMD3, NME6, NNT, NOB1, NONO, NPAS3, NPC2, NPM1, NRBP1, NRDE2, NRP2, NSMCE1, NSMCE2, NUSAP1, NXPE4, OMD, OPRL1, OSMR, OVGP1, OXR1, OXSR1, P4HA1, PACS2, PACSIN3, PAFAH1B2, PAIP2, PAK5, PARD3, PARK7, PATE2, PCBP3, PCLAF, PCNP, PCYT2, PDE9A, PDLIM5, PDRG1, PDXDC1, PEX2, PFDN5, PFKP, PGAP2, PHF24, PHKB, PIGU, PIK3CD, PKNOX2, PLAGL1, PLXDC2, PLXND1, PML, PMS1, PMVK, PNKP, PNN, POLE, POLG, PPFIA1, PPHLN1, PPIH, PPIL2, PPP1CB, PPP1R12B, PPP2R1B, PPP2R2D, PPP6R2, PRDX3, PRKAR1A, PRKRIP1, PRR14L, PRRG1, PRSS36, PSD2, PSEN2, PSMA3, PSMA5, PSMC5, PSMD13, PSMD14, PSMD2, PSME3IP1, PTK2, PTPN2, PTPN5, PTPRZ1, PTS, PUM1, PXMP4, QRICH1, QTMAN, RAB4B, RAD17, RAD9B, RALB, RAPGEF3, RBBP5, RBBP8, RBM3, RBM34, RBM42, RBM8A, RBX1, RECQL5, REEP1, REXO5, RFX2, RFX3, RGP1, RGSL1, RIC8A, RNASEH2B, RNF144A, RNF170, RNLS, RNMT, RPA3, RPL13A, RPL4, RPP30, RPS19, RPS19BP1, RPS7, RPTOR, RRP1B, RSRC2, RTEL1, RUSC1, SALL3, SAP18, SARNP, SASS6, SATB1, SCAF4, SCAMP1, SCAMP4, SCFD1, SDHC, SEC11A, SEC31A, SEC61A2, SEC62, SELENOF, SELENOW, SENP8, SEPTIN2, SERBP1, SEZ6L, SF3B1, SFMBT1, SFT2D1, SGF29, SGK3, SH2B3, SHARPIN, SKA2, SKP1, SLC10A3, SLC15A2, SLC16A7, SLC25A1, SLC25A12, SLC25A14, SLC25A17, SLC25A26, SLC25A37, SLC37A3, SLC43A2, SLC44A2, SLC4A7, SLC66A1, SLC7A4, SLCO5A1, SLMAP, SLTM, SMARCA2, SMARCE1, SMIM1, SMIM14, SMIM8, SNED1, SNRPA1, SNRPC, SNRPD1, SNRPD3, SNX10, SOD2, SOX6, SP110, SP3, SPATA17, SPEG, SPOUT1, SREK1IP1, SRGAP2, SRP14, SRPK2, SRR, SSBP2, ST18, ST3GAL2, ST6GALNAC6, STAG1, STMN4, STRN3, STX11, STX8, STXBP5, STXBP5L, SUMF2, SUMO3, SURF1, SUV39H1, TADA2A, TAF13, TAF1B, TAF1D, TAF6, TALDO1, TANC2, TANGO2, TANK, TBC1D24, TBP, TCAF1, TCEAL3, TCF12, TCHP, TECR, TEN1, TEX26, TEX9, TFDP1, TFDP2, TGDS, THAP6, THOC1, THOC2, THOC7, THSD1, TIMM9, TLE2, TM4SF1, TMBIM6, TMEM11, TMEM147, TMEM191C, TMEM40, TMEM44, TMEM50A, TNC, TOM1, TOMM6, TPK1, TRA2B, TRAPPC14, TRAPPC2, TRDMT1, TREML4, TRIB2, TRPC7, TRPS1, TSACC, TSEN54, TSPAN14, TSPAN6, TSTD2, TTC3, TTLL5, TUBB3, TUBB4A, TXN2, U2AF1, U2AF1L4, UAP1L1, UBE2B, UBE2D1, UBE2F, UBE2I, UBE2W, UBN2, UBXN11, UFM1, UPK3A, UPP1, UQCC1, UQCC5, UQCRH, USF3, USP10, USP29, VAMP7, VEGFA, VPS13A, VPS26A, VPS36, VWA3B, WDFY1, WDR59, WDR70, WDR73, WHRN, YIPF1, ZBED5, ZC3H3, ZC3H7A, ZC3HAV1, ZCCHC17, ZEB1, ZFAND4, ZFAND6, ZFP14, ZFP62, ZFR, ZGRF1, ZNHIT3, ZRANB2, ZWINT
